Paper: PMC13619400
Source: Rummagene, which extracts columns of genes from supplementary tables. Genes are given as human symbols even where the study used another organism, and not in the table's order.

Column: DataSheet2.docx-2-Gene_Symbol
Genes (35): BNC1, CD247, CD27, CD3E, CD3G, CD40LG, CD80, CD83, CD96, CIITA, CLDN1, CLEC4E, CPA4, CST7, CYP7B1, DRC11, FLRT3, GPR171, GZMK, H3C12, IKZF3, IL2RA, IRAG2, KLRB1, LY9, NRIP3, OGFRL1, P2RY10, PLEK2, PRF1, SKAP1, SLAMF7, ST8SIA4, TNFSF15, TNFSF8

Column: DataSheet2.docx-3-Gene_Symbol
Genes (12): CD247, CD27, CD3E, CD3G, CD40LG, CD80, CD96, GZMK, IL2RA, KLRB1, PRF1, SLAMF7

Column: DataSheet2.docx-6-TF
Genes (11): FOS, GATA3, NFKB1, NFKB2, REL, RELA, STAT1, STAT3, STAT4, STAT5A, STAT5B
